Paper: PMC10764629
Gene lists read by software from the paper's tables and supplementary files (Rummagene). Names were converted to human gene symbols, whatever the organism studied; row order is not kept.

Column: fmicb-14-1309596.nxml--Gene_ids; fmicb-14-1309596.nxml--Gene_names
Caption: 19 genes that may be associated with the gut microbiota of patients with ESCA (**Table 2**)  SNP annotation of intestinal flora IVsSLC29A4CNTN5DNM3ENSG00000243797MAGI2CUBNMYCNUTHBS1LFRYENSG00000288692LINC02822KNG1ENSG00000249742C4orf19ENSG00000232855ALX4PRR16LINC00221KIAA0930
Genes (12): KIAA0930, CNTN5, CUBN, MAGI2, DNM3, PGCKA1, ALX4, KNG1, SLC29A4, HBS1L, FRY, PRR16
